Paper: PMC6722954
Source: Rummagene, which extracts columns of genes from supplementary tables. Genes are given as human symbols even where the study used another organism, and not in the table's order.

Column: genes-10-00607.nxml--Code
Caption: mapped to nine chromosomes, involving 96 out of the 306 QTLs (31.37%) (Figure 1, **Table 5**)  Clusters comprising QTLs for more than two traits at seedling and mature stageC1C2C4C6C7C8C9C10C11C12C13C14C16C15C18C3C5C17
Genes (11): C6, C3, C4A, C12orf57, PLAC8, C9, C2, C5, SUPT20H, C7, BBS9
